Gene lists read by software from the paper's tables and supplementary files (Rummagene). Names were converted to human gene symbols, whatever the organism studied; row order is not kept.

Genes (11): EZH2 HDAC11 HDAC3 HDAC6 KAT2A KDM1A KDM3A KDM6B OGT PARP1 PRDM16
Column: mjab043.nxml--Gene_IDs
Caption: novel insights into the roles of DNMTs and TETs in energy metabolism in obesity (**Table 1**)  Histone modifications involved in energy metabolismGCN5HDAC1/2HDAC3HDAC5/9HDAC6/10HDAC11CBP, p300HDAC6LSD1EHMT1/2PRDM16JMJD1AEZH2JMJD3KMT5A, KMT5B, KMT5CKDM6BPARP1OGTPTM

Paper: PMC8530523
